Paper: PMC13600678
Source: Rummagene, which extracts columns of genes from supplementary tables. Genes are given as human symbols even where the study used another organism, and not in the table's order.

Column: vbag246_supplementary_data.pdf-9-NMUR2
Genes (9): CALCA, CALHM6, FABP1, FGL1, FIGN, GPR82, LRP2, MFAP5, RBP2

Column: vbag246_supplementary_data.pdf-9-TRPM5
Genes (9): GABRR1, GNG2, IGFL3, LCK, MESP2, NSMCE2, PSMA8, TNFSF11, VWC2
